Gene lists read by software from the paper's tables and supplementary files (Rummagene). Names were converted to human gene symbols, whatever the organism studied; row order is not kept.

Genes (10): SMAD3 TP53 CSNK2A1 SRC MAPK1 EP300 FYN ESR1 SMAD2 GRB2
Column: mmr-15-04-2113.nxml--Gene
Caption: The 10 genes with the highest degree, betweenness and hub score are listed in **Table I**  Top 10 gene nodes with highest degrees, hub scores and betweenness in the differentially expressed gene networkSRCTP53SMAD2GRB2CTNNB1ESR1EP300SMAD3EGFRMAPK1

Genes (10): FYN EGFR ESR1 PRKCD GRB2 SRC LCK EP300 SHC1 MAPK1
Column: mmr-15-04-2113.nxml--Gene_1

Genes (10): SMAD3 SRC TP53 CTNNB1 ESR1 MAPK1 EGFR SMAD2 GRB2 EP300
Column: mmr-15-04-2113.nxml--Gene_2

Paper: PMC5364958
